Source: Rummagene, which extracts columns of genes from supplementary tables. Genes are given as human symbols even where the study used another organism, and not in the table's order.

Genes (42): FCGR1A, IRF7, PSME2, CASP5, CASP10, FCGR3A, CCR2, CXCR2, CBR1, TNFRSF1A, FBP1, IFNAR2, PSMB9, SIGLEC1, MX1, P2RX1, TAP1, TGM2, IRF2, ISG15, FPR2, CD38, RNASE3, C1QB, TLR7, C1QC, ARMC1, FADD, IRF1, TLR10, TNFSF10, TRAFD1, GPR65, IFIT1, CTSL, MX2, VRK2, USP18, TLR1, STAT1, C3AR1, PSMB8
Column: mmc1.pdf-5-Gene_ID

Genes (40): RIPK2, PLAUR, NFKBIE, BCL2, C5AR1, CCL4, DUSP2, CCRL2, CDKN1A, IL1A, NFKBIZ, ICAM1, IER3, CXCL3, TNFAIP3, PTX3, NAMPT, IL1B, CD99, CYTIP, BCL6, CD83, NLRP3, ADORA2A, VEGFA, EMP1, NFKBIA, OSM, FEM1C, GPR183, ATF3, NR4A2, LIF, CXCL8, PTGS2, TNF, CXCL2, FOSL1, CCL20, MAFF
Column: mmc1.pdf-6-Gene_ID

Genes (24): VEGFA, PSME2, IRF1, TLR7, FANCI, TYMP, MSRB2, PNOC, SOS1, PRR5, ACSF3, APOM, MS4A4A, PDCD1LG2, JAK2, STAT1, RIMKLB, SLC6A12, MYC, IDH1, SCD, RBBP5, ADORA2A, KMO
Column: mmc1.pdf-7-Gene_ID

Paper: PMC11088341
